Paper: PMC5599244
Gene lists read by software from the paper's tables and supplementary files (Rummagene). Names were converted to human gene symbols, whatever the organism studied; row order is not kept.

Column: mmc4.xlsx-Sheet1-Unnamed_6
Caption: HOXA, HOXB, HOXC, and FADS genes downregulated with age. See also Figure S3 and **Table S6**  Table S6. Putative Enhancer DMR-Gene Interactions
Genes (125): NINJ1 DSP RBP4 ELOVL3 WRN HOXA13 TMEM171 NFE2 ARSI HTRA2 B3GALNT1 CCDC9B RNASE4 SLCO2A1 APBB1IP HOXA3 MTHFS ADAMTS19 IFNAR2 THBS3 IL1R1 RASA3 LRP8 HLA-DMA KCTD7 SLC12A6 SOCS3 DNMT3A CD4 BCL6 ABCC1 DUSP10 DLK2 POLR3G PRUNE2 STAT3 EVI2A KBTBD11 KCNJ14 AZU1 NTM CHRNE ADRA2C MARCKSL1 QPRT PHKG1 H2BC15 CLTB MIDEAS ADPRH SLC2A14 SFMBT1 GPN3 MAD1L1 PYCR2 STOM NFYB TIAM1 CCNO FZD2 ATP10A PTER EXT1 LSP1 INSIG1 CAMK2N2 POLR2A CEP170B LAT2 FES SLC16A8 SLC25A19 SLC43A1 PARD6G BNC2 DVL1 ATF7IP2 BAX VGLL4 SLC49A3 NDRG1 LYSMD4 MMAB EFNB3 GLI3 ARHGEF19 ASAP2 PDGFRA CHCHD10 SLC22A23 PLCD1 TMEM200B DNAH11 PFN2 TENT5B MYOZ3 IFITM1 ZSCAN31 KLC2 DNAJC5 ZSWIM4 ETNK2 H3-3A SLC16A5 PPP1R3D EIF4B SF1 SNPH HOXB3 EPSTI1 OSR1 PON3 PITX2 SCRN1 HOXA5 CCN4 FOXL1 PCOLCE2 B4GALT5 SCARB1 ZDHHC14 EIF2A HOXB6 TOX SRSF5

Column: mmc4.xlsx-Sheet1-Unnamed_7
Caption: HOXA, HOXB, HOXC, and FADS genes downregulated with age. See also Figure S3 and **Table S6**  Table S6. Putative Enhancer DMR-Gene Interactions
Genes (124): KLC2 LSP1 ARSI DNMT3A EFNB3 ZSCAN31 MYOZ3 PFN2 MIDEAS DUSP10 DSP ETNK2 ZSWIM4 MARCKSL1 GLI3 ASAP2 PARD6G NFE2 DNAH11 NFYB EXT1 SLC12A6 ADPRH PLCD1 SOCS3 SLC25A19 HLA-DMA SFMBT1 QPRT POLR3G PDGFRA CCNO HOXA3 KBTBD11 DLK2 ATP10A NDRG1 APBB1IP RBP4 EVI2A HOXA13 OSR1 ARHGEF19 MMAB KCTD7 LRP8 FES MTHFS EIF2A NINJ1 PYCR2 ATF7IP2 SNPH SCARB1 GPN3 HTRA2 SLC43A1 ADAMTS19 PITX2 SLCO2A1 PHKG1 FOXL1 TMEM171 DVL1 PCOLCE2 CCN4 NTM FZD2 CAMK2N2 CEP170B THBS3 CD4 H2BC15 SLC16A5 SRSF5 H3-3A POLR2A PON3 BCL6 TMEM200B PTER SLC22A23 CCDC9B TENT5B PRUNE2 BAX CHRNE AZU1 HOXB3 MAD1L1 LAT2 CLTB PPP1R3D ZDHHC14 SF1 SLC2A14 SLC49A3 TOX HOXB6 INSIG1 CHCHD10 B4GALT5 IFITM1 EIF4B ADRA2C ELOVL3 DNAJC5 HOXA5 WRN IFNAR2 STAT3 VGLL4 LYSMD4 ABCC1 RASA3 KCNJ14 SLC16A8 STOM BNC2 TIAM1 SCRN1 IL1R1 B3GALNT1 EPSTI1

Column: mmc5.xlsx-Sheet1-Table_S7_Biological_Aging_Induced_Methylation_Changes_at_TFBS_WGBS; mmc5.xlsx-Sheet1-Unnamed_4
Caption: hypermethylated CpGs, a few TFs are uniquely enriched for either of them (Figure 7A; **Table S7**)  Table S7. Biological Aging-Induced Methylation Changes at TFBS (WGBS)
Genes (112): CTCF CTBP2 NFYB HSF1 MAZ ATF1 SRF GTF2B BCLAF1 E2F4 BACH1 NFATC1 NFYA HMGN3 SMARCC2 EP300 RFX5 GTF2F1 RXRA BDP1 ELF1 TRIM28 ATF2 JUND PML TBP REST GABPA BHLHE40 FOSL1 E2F1 JUNB TCF12 SAP30 ZNF274 TAF7 ZBTB33 ELK4 RAD21 NFIC CBX3 SP1 ZKSCAN1 MYBL2 FOS FOXM1 UBTF TAF1 ZNF217 NR2C2 TEAD4 GTF3C2 KDM5B CREB1 ZBTB7A PBX3 BRCA1 ZNF143 NR2F2 MTA3 MXI1 ZEB1 STAT1 FOSL2 SETDB1 NR3C1 E2F6 TCF3 IRF1 RELA EGR1 ESRRA CEBPB NFE2 RUNX3 IRF3 SP2 TBL1XR1 SIRT6 MYC USF2 BCL3 BRF1 SP4 EZH2 SIN3A WRNIP1 MEF2A MAFK RCOR1 SUZ12 SIX5 SMARCA4 MAFF THAP1 JUN ZZZ3 ARID3A STAT3 CHD1 EBF1 STAT5A SMC3 MAX SMARCB1 YY1 MEF2C ZNF263 SMARCC1 MBD4 STAT2 BRF2

Column: mmc3.xlsx-Sheet1-Table_S4_Methylation_Changes_at_TFBS_ERRBS
Caption: Distribution of DMCs that overlap TFBSs at promoters, introns, and intergenic regions. See also **Table S4**  Table S4. Methylation Changes at TFBS (ERRBS)
Genes (113): PBX3 SP4 RUNX3 CTCF NFATC1 SMC3 ESRRA BACH1 THAP1 GTF2F1 STAT1 TEAD4 E2F6 FOXM1 NFE2 STAT5A RFX5 TCF3 USF2 CTBP2 CBX3 SETDB1 IRF3 ZBTB33 MAZ ZNF274 TBP WRNIP1 MTA3 ZZZ3 MYBL2 EP300 STAT2 ATF3 FOS CREB1 MYC SP1 RAD21 CEBPB NR2C2 BDP1 NFYA BCLAF1 SRF MBD4 ATF1 SIX5 TAF7 JUND SAP30 KDM5B ATF2 GABPA TAF1 SMARCB1 PML MAFK ELK4 NFIC RELA ARID3A NR3C1 JUNB HSF1 REST ZNF263 MXI1 TCF12 UBTF MAX ZEB1 MAFF HMGN3 SUZ12 EBF1 GTF2B BRCA1 RCOR1 IRF1 EGR1 GTF3C2 SIRT6 STAT3 ZBTB7A BHLHE40 SMARCA4 CHD1 YY1 ELF1 SMARCC1 ZKSCAN1 NFYB SMARCC2 E2F4 SP2 FOSL1 BCL3 TBL1XR1 E2F1 ZNF143 ZNF217 BRF1 RXRA JUN NR2F2 FOSL2 MEF2C BRF2 EZH2 SIN3A MEF2A TRIM28
